Paper: PMC12698088
Source: Rummagene, which extracts columns of genes from supplementary tables. Genes are given as human symbols even where the study used another organism, and not in the table's order.

Column: elife-106231.nxml-Table_1-Gene
Genes (9): RPL10 RPL13A RPL26L1 RPL36A RPL39 RPL3L RPS15 RPS17 RPS28

Column: elife-106231-supp2.xlsx-All_candidate_genes-Gene
Genes (289): ACAP2 ACTR6 AIFM1 AJUBA AKAP9 AMMECR1 AMOTL2 ANKRD50 APOO ARHGAP26 ARHGAP31 ARHGEF6 ARHGEF9 ARID1B ARSD ATM ATP11C ATP13A1 B4GALT2 BAG6 BCAP31 BECN1 BPHL C1GALT1C1 CAMSAP1 CAND2 CAPN6 CCDC8 CDKN1A CELSR1 CENPI CIPC CLDND1 CLIC1 CLTA CMTM3 COL4A5 COL4A6 COL6A3 COL6A6 COX18 CTBP2 CTC1 CTDSP1 CTPS2 CTSL CTSZ CUL7 CYTH1 DAP3 DCTN1 DDAH1 DDX3X DIDO1 DKC1 DMD DNAJB1 DNAJB4 DNHD1 DOCK6 DOCK9 DPP9 DPYSL3 DST DTNA ELF1 ELP1 EPHA4 EZR FAM50A FAT4 FBXO11 FGF13 FGGY FHL1 FLNA FMC1-LUC7L2 GBF1 GLYR1 GNL3L GOLGA3 GOT2 GPC3 GPC4 GPRASP1 GPSM1 GRIPAP1 GUCY1A1 GYS1 H4C8 HDLBP HEY2 HMCN1 HMGA1 HPS4 HTATSF1 IDS IFIT1 JMJD1C JUP KALRN KDM6A KIAA1671 KIFC1 KLHL21 KMT2C KMT2D LATS2 LDLRAD4 LGALS3BP LIMCH1 LIMS1 LINS1 LRBA LRRFIP2 LUC7L2 LYST MAGT1 MAP3K15 MAP7D3 MDC1 MDM2 MED13 MED14 MEF2C MEIS2 MESD MID1 MIER1 MLEC MLLT10 MMRN1 MPDZ MRPL47 MRPL50 MSL3 MSN MTCP1 MXRA5 MYADM MYBPC3 MYH6 MYOF MZT2B NAA10 NBAS NEBL NEDD9 NFAT5 NHSL2 NIBAN1 NNT NOL6 NOP9 NPEPL1 NPNT NR2F2 NSUN5 NUBP2 NUMB NUP153 NUP214 OBSCN OSBP OTUD5 PCDH17 PDE4D PDE4DIP PDHA1 PGD PGK1 PGRMC1 PHF11 PHF6 PIEZO1 PKD1 PKMYT1 PLEC PLXNA3 PPAN PPID PPP1CB PPP3CC PRIMPOL PRPF19 PRRC2A PRRC2C PSPH PTGER3 PTK7 PTPRD RAB11FIP5 RAB5B RABL6 RAD23A RAD50 RAD51AP1 RAD51C RALBP1 RAN RASL11B RBFOX1 RBM24 RDX RENBP RERE RGS3 RGS5 RNF103 RNH1 RPL10 RPL13A RPL26L1 RPL36A RPL36A-HNRNPH2 RPL39 RPL3L RPS15 RPS17 RPS28 RTCA RTL8C RYK SBSPON SCAF11 SCD SDF4 SEC16A SEMA6C SENP7 SF1 SGCA SLC2A14 SLC35A2 SLC6A8 SMS SPSB3 SRPK3 SRRM2 STARD13 STT3B SULF2 SUN1 SYNCRIP SYNE1 SYNE2 SYNGR2 SZT2 TAF1 TBC1D1 TBCD TFRC TIA1 TIMM17B TIMM8A TIMP1 TIPARP TKT TMEM167A TMEM185A TMSB15A TP53BP1 TRAPPC8 TRO TSEN54 TSLIG3B TSPAN6 TTI1 TTN TUBB6 UBN1 UBN2 UBQLN2 UNC13B USP11 USP2 VMA21 VPS13B VPS26A WAPL WDR43 WDR45 YY1AP1 ZCCHC24 ZDHHC9 ZFTRAF1 ZNF185 ZNF189 ZNF445

Column: elife-106231-supp2.xlsx-All_candidate_genes-Gene_Alias
Genes (7): CIPC ELP1 GUCY1A1 LINS1 MESD RTL8C WAPL

Column: elife-106231-supp3.xlsx-Sheet_1-Gene
Genes (73): AIFM1 ARID1B CAMSAP1 CAND2 CMTM3 COL6A3 CTBP2 CTDSP1 CTSL CYTH1 DKC1 DNAJB1 DNAJB4 DOCK6 DOCK9 GBF1 GNL3L GPSM1 HEY2 HMCN1 HPS4 IFIT1 JUP KALRN KDM6A KIFC1 MAP7D3 MED14 MEF2C MIER1 MRPL47 MRPL50 MSL3 MYBPC3 MYH6 NEBL NOL6 OBSCN PCDH17 PGD PPP1CB PRPF19 PRRC2C PTK7 RABL6 RAN RASL11B RBM24 RERE RPL10 RPL26L1 RPL36A RPL36A-HNRNPH2 RPL39 RPL3L RPS15 RPS28 SCAF11 SCD SEC16A SF1 SRPK3 STARD13 SYNCRIP TAF1 TIMM8A TMEM167A TSLIG3B TTN USP11 USP2 WDR45 YY1AP1

Column: elife-106231-supp4.xlsx-Sheet1-Gene_Symbol
Genes (6): ACSF2 GDE1 NADK2 RPS15A RSL1D1 WDR33

Column: elife-106231-supp9.xlsx-Sheet1-RPS15a_KD-CMs; elife-106231-supp9.xlsx-Sheet1-RPL39KD-CMs; elife-106231-supp9.xlsx-Sheet1-RPS15a_KD-CMs_1
Genes (12): COL4A5 DMD EPHA4 EWSR1 FAT4 HMGA1 KIFC1 MDC1 PKMYT1 RABL6 SYNE1 TTN
